Paper: PMC7150114
Gene lists read by software from the paper's tables and supplementary files (Rummagene). Names were converted to human gene symbols, whatever the organism studied; row order is not kept.

Column: main.nxml--Specificity
Caption: of some of the feline leukocyte differentiation antigens identified to date is shown in **Table VIII.3.1**  Feline leukocyte differentiation antigens for which specific monoclonal antibodies have been identifiedCD4CD8CD5CD9CD10CD18CD21CD25CD29CD35CD49bCD49dCD49fCD45RCD54CD62ECD62LCD62P
Genes (15): CD8A ITGB1 MME CD4 SELL CD9 ITGA6 SELP CR1 CD5 ITGB2 SELE ICAM1 CR2 PTPRC
